Gene lists read by software from the paper's tables and supplementary files (Rummagene). Names were converted to human gene symbols, whatever the organism studied; row order is not kept.

Genes (1723): CPS1, LRP2, DEPDC1B, RBP7, LIFR, LDLRAD3, FLI1, TMEM132B, TLE1, CYB561, PLP2, KIT, TEK, LPAR1, SNX1, TC2N, RC3H1, RYR1, TRMT9B, TNFRSF11A, RAI1, ANAPC13, CALR, PRUNE1, ZNF518B, LYN, PAM, GABBR2, GPX4, GINS1, CITED1, NRN1, LRP2BP, ACVRL1, DYNLL2, FABP4, TBCE, PIR, CPQ, EFEMP1, DDB2, UVRAG, CLCN7, LAMC2, TENT4B, ATP6V0E2, ATF3, CTNNA3, ABCC1, SLC16A2, TTC39A, RTP1, BCAS4, CDH16, CTSA, SMARCA2, TOB1, MPPED2, HDAC4, NT5E, FLT1, MYLK, BBOF1, ADIPOR2, DCXR, CCND1, IGFBPL1, MAMDC2, PDE11A, DNAAF11, CFAP69, PPARGC1A, IL1RAP, SNED1, HMGCS1, GLI3, KLHL2, AMIGO2, NUDT7, SLC4A4, GNG11, HMGCR, LAYN, RWDD4, IGFL2, MOK, PEG3, ABR, CDK5RAP2, NOX4, UBE2L6, COL13A1, PLCD3, CWC25, FAM3C, ARHGEF3, TBX22, SLA, DNAJC21, TFCP2L1, MANF, STAM, WFS1, HLA-DQA1, GGTLC1, ALDH2, IER2, ZNF180, TNS1, SOX7, RCAN2, SLC39A10, SNX32, SH3KBP1, EGR2, SNRNP25, MFAP4, JAM2, HLA-A, EPPK1, COQ10A, CAPN3, HJURP, MAP3K6, CDCA4, LRP8, TBC1D4, LEPROTL1, PARP4, IGBP1, TENT5B, LPAR5, CIDEB, BNC1, SOX5, TMEM79, ABCC6, TOM1L2, PWWP3B, ABCA9, IFTAP, CLN5, SRL, CEP20, LMBR1, EDIL3, KRT15, COL4A5, PGAP6, SYNE1, TMEM223, SKA2, CLEC1A, DVL1, WWTR1, MLLT3, ITGA2, EMID1, MTURN, FRMD3, ZBTB5, ITM2A, DSTN, CYP17A1, VEGFA, SYBU, MAP2, CTSD, JUNB, ASAH1, ESRRG, TRAK2, PEAR1, MRPL17, GPR83, DZANK1, SLITRK5, DNAJC3, ANKRD46, ZNF583, PRKACB, IGSF3, SLC34A2, PLVAP, TMT1B, VAPB, VDAC3, ETS2, LYVE1, GSTM3, NICOL1, CRYAB, ITGA3, VANGL1, SLC36A4, NRIP1, VAMP8, GSS, ITGAM, ADD3, OSR1, TMEM41A, ZNF383, CITED2, LGALS3, DIPK1A, N4BP2, AHR, TMPRSS4, DERA, TUSC3, ATXN7L1, ISM1, APOL2, FAM169A, TNFRSF10B, ALDH9A1, SH3GL2, SLC6A1, MICAL2, SCN1B, B4GALNT3, JMJD1C, LIPC, GADD45B, CPNE3, ZNF875, IFIT3, FGF11, TMEM92, RFT1, AHCYL2, MT1M, MEOX2, ABHD17B, SLC38A2, SLC35G1, PARP14, CHDH, STRA6, PHF11, VIT, PDZK1IP1, BHLHE41, CCDC85B, DENND6B, TLR3, HAPSTR1, SDK1, GAS2, ANGPTL1, CDC42EP3, PSMB9, HLA-DRA, SUCLG1, SCUBE3, C16orf89, AKR1C1, BMPR1A, RHOB, TUBB1, SNX25, ODAM, BHMT2, PSD3, PIK3R3, RCBTB2, PDLIM4, CDH4, SPMIP6, DNALI1, MROH7, SIPA1L1, DOP1B, ECM2, SPINT1, SLC17A5, RRAS, SACM1L, LRRFIP2, ACADM, MACC1, RRS1, TMEM178B, SLPI, EYA3, GRHL3, CDH3, F3, TTYH2, SALL2, FRMD4B, DCAF17, NOD1, FOXRED2, STX2, PDE2A, CD1A, LONRF2, ZMAT4, AMOTL2, RHOU, FUCA1, TCEAL9, GNA14, FMO4, DLG2, S100A10, NADK2, MLLT1, SHROOM4, MAP1LC3A, INSR, RAPGEF5, DGLUCY, TFF2, RIOX2, KCNIP4, NUP62CL, CXCL16, NDRG1, LZTS2, WDR86, TAPT1, OLR1, ESAM, ZNF658, LGMN, CDC27, ARPC1B, HYOU1, DCUN1D1, MGAT4B, LRATD1, CSF1R, DGAT2, PTPRF, CFAP20, ERBB3, MMP16, EML1, ITIH5, SYTL3, SLC26A7, CNIH3, SLC52A2, TMEM263, TNS3, SLFN11, RBPMS2, RXRG, ARC, SNRK, HLA-DPB1, RAPGEF2, AP1S1, LIMK1, MEGF9, CAB39L, BID, ARAP1, IRS4, SNX30, SLC25A37, GLT8D2, PTGFRN, ARL4A, SORBS2, SSU72, SETBP1, PON2, S100A6, PLA2G7, H2AC18, ENPP1, TMEM50B, PTP4A3, AFAP1L2, CCND3, RIC8B, CPED1, NR2F6, EDEM1, PODXL, CAPSL, NRARP, SYNPO2, TMSB10, NPFF, SMIM14, CCSER2, EMP3, NFIA, MS4A7, ARFGAP3, SAMD5, XPR1, SYNCRIP, MT1E, DTX1, MIPOL1, DSC2, NEBL, SBSPON, CNST, RYR2, ADAP2, LYSMD3, TACC2, CD151, CFAP210, SRF, ARHGAP21, ENTREP1, CD55, COMMD8, NELFCD, CFD, ZEB1, VASN, DPT, MVP, TCF7L1, PPP1R13B, CTSC, RNF181, RNF144A, CCNDBP1, C1orf216, MAOB, MAP3K1, MYEF2, PXDC1, COL1A1, ARMCX1, MAPKBP1, PERM1, CALCOCO2, CDYL, PLSCR4, NDUFA5, ANKRD37, SNTB2, MYO6, PDPR, TRIM16, SPX, CASZ1, ERLIN1, TIGD7, SIN3A, ZNF559, TCIRG1, KLHDC8A, COL9A3, PRELID3A, NCKAP5, VCAN, MAFB, GOLT1A, RIBC1, FBXO16, IRS1, KDELR3, RGS16, SGIP1, AKT2, REEP5, RPGR, ANKFY1, ZNF22, FOSB, GALE, LCLAT1, ABCC4, IP6K3, ABCA8, CD300LG, PHLDB2, GUCA1B, GIGYF2, CHST15, GFRA1, ZSCAN5A, GBP1, PPP4R3B, PEBP1, CD47, LRP11, DIO1, SOX4, ADGRL2, TGFB2, CRYBG3, CBL, GSTM5, RASSF9, MRC1, FBLN7, SMOC2, HAPLN3, GIMAP6, BMPR1B, IDH3B, ZDHHC20, TBC1D2, TRIM2, PLPP5, SLC28A3, GRAMD2A, COMP, IFT25, GBA2, IDH1, IFI44L, CNIH4, FBLN5, GPRASP1, TCEAL2, CHST11, PCLO, TRIM45, GPAT3, GAP43, LCN12, GSTM1, ATP10D, IQGAP3, GCAT, RBAK, KRT80, NPR3, WDR72, ALDH1A1, P2RY8, KSR1, HYAL2, SLC7A2, KCNS3, NMU, IQGAP2, AKAP12, ZFX, FOXO1, TNFAIP2, ACADL, PKHD1L1, STRADB, SYTL1, CWH43, SLC25A29, VSTM2L, ANKRD27, SORD, ST8SIA4, CGNL1, RNF122, TYROBP, BMP1, HSBP1, HMGXB3, SFN, RBM20, OTOS, ZFPM2, PLEKHA2, RASA1, KLHL3, FAM20C, ZFP36, AMOT, SLC35F2, ROBO4, SH3RF1, FCGR2A, MATCAP1, KIZ, PER2, TFCP2, KCNAB1, ERO1B, MATCAP2, PAPSS2, RCC2, PLAC8L1, USB1, IPCEF1, PLEKHA4, SASH1, SIPA1L2, DHX32, DHRS7, MPZL2, CALML4, TMT1A, GPX1, SELENBP1, SUN1, DAPL1, ERP27, DUSP4, YIPF1, VPS18, TAMALIN, SCRIB, TSHZ3, TBC1D24, EFHD2, FABP5, GPM6A, MYO1D, L3MBTL4, DOK7, RGS3, CDC14B, CRELD2, HECTD4, C6, TLR2, IMPDH2, DNAAF1, ATF2, HLA-DPA1, PTPRS, SDHD, ZFP3, WFDC6, POSTN, IL11RA, WWOX, SERINC5, DSG2, BEAN1, VLDLR, CTSS, HGD, ARRDC2, CLEC5A, CFAP410, NRCAM, MTMR11, ACKR3, SRPX, USP46, EDN3, ZNF547, CKLF, TPO, RANBP10, SCRN1, WSCD2, PRCP, PCSK2, ACSF2, MAPRE2, SLC22A31, KBTBD11, DHRS12, FZD4, FAXDC2, INAVA, ANKS6, SEC11C, SLC26A4, TMEM98, EMILIN2, BEX3, SLC25A25, TTC39B, DMKN, MREG, IRF3, SDC4, RHOBTB3, RFTN1, MROH2A, NAV2, STAT1, IKZF2, POU2AF3, DAB2IP, SLC35F1, CCNB1IP1, ALDH1A3, DGKI, ARHGAP20, SCNN1G, SCD, LGALSL, FAM216A, CSTB, SOX15, SPECC1, CRISPLD1, FBXL5, LTAP1, LAMP3, TENT5C, CNOT4, FMNL2, HFM1, SOD3, MTRF1L, DIO2, ZMAT3, STAC, MIGA1, DDR2, ARHGAP24, ISCA1, LCMT1, MXI1, ITPRIPL2, CTHRC1, KLK6, PRIMA1, CRY2, TCEAL7, PGPEP1, DAAM2, PTCH1, HK2, SC5D, PLA1A, HEXB, MAP4, PALM, GNAI1, TGFA, SFXN3, DNASE1L3, IFIT5, MAST2, NELL2, DPP4, MAGI2, DENND3, CSGALNACT1, GRK5, CCM2, SDR16C5, C2CD4A, AVPR1A, GLIS3, DNAJC27, KIAA1217, MICAL3, CD44, PDGFA, KCNQ1, MLEC, ZNF431, KRT19, PTHLH, PRMT9, FAXC, COL23A1, EPHB3, LAMP5, TIAM1, ASTE1, RAP1GAP, RHNO1, APOD, ALOX5, KLHL26, STXBP5L, ST6GALNAC3, C1orf198, DEGS1, TIMM17B, NOSTRIN, ERBB2, DAPK1, CFB, PPP1R15A, FAM53C, FANCE, CYP7B1, ETV5, FHOD1, SMIM10, TSPAN7, AGR2, RPS6KA5, PLXNB2, NUCB2, PAK3, ASCC3, FBXO22, COLEC11, PLAG1, RAB17, DUSP5, MSN, MAGEF1, RTN1, TSPAN12, SLC7A6OS, SLC27A6, MTUS1, SH3BP5, TNFRSF10A, PTN, IL13RA1, SDC1, ZFP36L1, MBNL2, NR2E3, AMD1, SPTBN1, RGCC, BASP1, CLDN10, TNFRSF11B, SLC25A33, PRXL2C, ADGRV1, RNF150, SSH3, TMEM100, INPP5A, SPATA2, PARP9, OGDHL, AGTR1, PRSS3, ITPR3, PADI4, RFK, GJB6, LATS2, EVPL, ACACB, PPM1L, CNKSR3, AKR1C2, PTPRM, LIMCH1, BICDL1, SCN3B, HSD17B3, ADAMTS3, USP7, BICD1, HLA-C, TAP1, CYYR1, GLDC, SLC7A6, SEC23A, EXOC8, TCIM, GALNT17, TSPAN33, F8, CHCHD10, APOE, BCL2, ADCY9, ZNF169, SULT1A2, PAX1, CDH11, APEX1, SDCBP, BAIAP3, FAM241A, PDGFC, DRAM1, MMS19, RGS14, TFPI, FAM117A, DTX4, S100A2, GSTM2, TIFA, SLC17A9, ZNRF2, FBXO30, ZDHHC15, CHI3L1, TXNDC15, ADK, AIF1L, CLEC7A, GCSH, SELE, CRYGN, TNIK, VWA5A, EHF, STING1, MPPE1, CCDC126, RPS6KA6, EFR3A, RASGRF2, TPP2, CHST2, TMEM219, ADH1B, MBD6, MAGEH1, PTPRB, PPP6R3, RGN, PIAS1, MFGE8, LYST, NIPAL3, CDC25A, LRATD2, TP53INP2, SERTM1, TMEM178A, CFAP70, TMEM163, P4HA2, ZBED3, BCL2L1, PNPLA7, FHIT, ETHE1, MET, CLTCL1, STARD13, CNTN3, FGL2, SPATA17, FAM13C, CKS2, ZDHHC16, MAN1C1, CACNA1D, RAP1GAP2, SH3RF2, SPAG5, ARHGAP6, LINGO2, ERBB4, RMDN1, CDK6, NFE2L2, TGFBR3, CHPT1, ATF4, MAP3K5, PAPLN, ASPH, UBE2E2, SGPL1, MPP7, GPR137B, CCL13, DPYSL3, HACD1, C16orf46, PEX12, ELAPOR1, SUSD5, CPNE8, TRIM27, MRPL14, LMOD1, MCTP2, JDP2, THRSP, KDM1B, ATP8B4, UST, QDPR, NR4A3, KLK7, DYNLRB2, CD109, PPP1R16B, MISO1, VWF, AAK1, TRA2B, IFNAR2, CD58, MAGT1, MCM4, AS3MT, ELMO3, COL8A2, GIPC1, GARNL3, DZIP3, PCBP2, TSPYL5, KLF9, CTSH, NTM, ARHGEF28, CIMAP1C, SLC2A13, CAMK2D, ANK2, CPAP, KCNK1, ITGA1, SLC35D2, BTG2, ACP2, LIG3, TTLL7, CPT1A, FRY, ZFYVE19, FHDC1, FAM162B, LZTS1, DPPA5, PRR36, HK1, SLC25A15, SREBF1, DDX25, VPS53, SEMA6A, SPP1, NMNAT3, CMTM3, LURAP1L, MPZL3, MAT2A, THEMIS2, DCUN1D4, BMERB1, GRB14, LGALS1, ZNF548, CRABP1, ABI3BP, SCEL, KLHL8, RAB15, PPL, HLA-B, LTBP4, PAGE1, PRR15, ENTPD1, RCAN1, PLCXD1, FAM89B, PIK3R2, C6orf141, COXFA4L3, PREX2, PMEPA1, CORO2A, NAP1L5, CLMN, PHF21B, BEND5, FOXD4, HYAL1, CLU, RIMS2, SYNDIG1, EPAS1, AGPAT4, PRKD1, MXRA8, ARMCX3, MSS51, MAP3K8, ENDOD1, ZFP28, PRICKLE2, MACIR, USP16, UNC5CL, ERO1A, MAP4K4, TMEM134, NOVA1, SERPINA1, PDE7B, ELMO1, ATIC, FHL5, DIPK2A, AK1, FOS, TIMP4, HLA-DQB2, FRMD5, MANEAL, SNAP91, IDS, LDB2, NFKBIA, CARNS1, CFL2, CLASP2, CCN2, AOX1, KCNK5, KATNIP, CCL28, ST6GALNAC5, C9, C1QA, SINHCAF, HSD3B7, MED13L, HIP1, SLC66A2, LRIG1, CPNE4, ZNF782, SNX11, CORO2B, NT5C3B, MACF1, GSR, OCIAD2, RNASET2, LY6E, CD24, TACSTD2, SCPEP1, SP2, KCNN4, DPY19L2, CLDN1, SMIM29, USP54, PRMT1, TSR3, GBP3, MT1G, PKIA, MDH1B, AHNAK2, SPRY2, SYNM, LEKR1, JUND, CDH6, C19orf33, FLRT1, RUBCN, CCL21, TPD52L1, AGRN, HBB, PSMB10, ABCC3, NFASC, FZD5, CYB5D2, LRRK2, MFAP3L, MPC1, IGFBP5, TGFBI, GPER1, PDCD2L, TEP1, MYH14, ZBTB40, LAD1, PAIP2, RNASE2, SYT12, TMEM50A, DNAI4, PROX1, SMAD9, CMTM6, HSP90B1, PARP12, SH2D4A, DUSP23, MCUB, GTF2IRD1, SRCIN1, MICALL2, ARHGEF2, KIF9, S100A1, SLC15A2, EPB41L3, NGRN, RPS6KC1, FOXA2, GLCE, FREM2, NPC2, LRRC7, PRKG1, KCNJ2, ARPC3, ZNF438, DEPTOR, PDE5A, TNFRSF21, PPP2R1B, REXO2, CBLB, SDC2, RTN3, CXCL17, CDON, GNAL, PDGFD, RAD23B, FRAS1, BCAT1, FAM20A, PGM5, SEL1L3, PTPRE, UBE2W, TM4SF18, ANO5, SIGLEC15, LDHB, GABRB3, SETMAR, ARMCX6, TRIM47, SHMT2, ABCA6, MTA3, GBP2, HIVEP3, AQP4, IYD, BCAS2, NFE2L3, SCARA5, ADIRF, MUC1, INPP5F, CDKN2A, B3GALNT1, SMIM11, PROS1, CCDC146, COQ2, TLE4, HYCC2, TIMP1, CLCNKB, RARB, JUN, SYCE1L, PHLPP2, ATXN1L, MOB3B, ACO1, TUSC1, CCDC110, TLCD1, SLC16A5, FOXF1, LTBP3, FBXO2, CAVIN2, UGT8, SNX4, HMGN5, B3GAT1, MRPL9, STON2, MROH6, MEF2C, RELN, PPP1R14D, LTF, ACADSB, PNPLA4, OTULINL, GABRB2, CKB, AFAP1, CLSTN2, ZBTB2, NCS1, PRDM2, DPP6, METTL9, BMP8A, PLXND1, PRAG1, BFAR, LRP4, TUB, NEXMIF, MATN2, STMN2, KLK11, SLC46A1, CRABP2, CBLN4, PEX11A, SPATA4, EDA, SLC6A6, SLC35H1, ZCCHC12, VTCN1, LRRCC1, TG, S100B, HSD11B2, C3, FTH1, AGL, OSBPL10, PKM, EPHB1, LIPH, DNAJB4, TANC1, WASF3, PCDH10, S100A11, SLC24A3, ALDH6A1, HRH1, BAALC, ADAM22, TRAF6, SLC1A4, LRRC2, SLCO2A1, DIRAS3, DGKH, DNAI7, CEP152, LMO4, PRDM11, PRKAR2B, PBX4, NCF2, PERP, SPINK5, AIF1, APLN, LMO3, DUSP6, SLC25A42, C10orf143, INAFM2, FAM161A, PLA2G6, SLIT1, SULT2B1, DHRS3, LCAT, FBXL3, FAHD2A, DOCK5, EIF5, DACT1, DSEL, SYCP3, LIN7A, TMEM184C, GHR, CDC42EP5, FHL1, PPP1R15B, CLDN5, EPS8, PDE9A, LHX9, GPRASP3, RASD2, IFITM10, QPCT, PRDM16, EBF3, FBXO28, ZNF334, SLC35F4, KLF2, UBE2QL1, EBAG9, SMARCA4, PELI1, TMC6, EPHA3, CSTF3, OSBPL1A, LIX1, CFAP43, UBE2I, RALGPS1, FCGBP, CUX2, CLTA, SRSF7, GORASP2, SLC25A12, GFER, GNLY, NIPSNAP2, TMEM47, CHI3L2, NAPRT, ANKH, PAQR7, ROBO3, FAT4, SYTL5, ACOT11, UNC80, ITPR1, PAIP2B, CCNA1, MYADM, CST6, TEAD4, EMCN, NALF2, EPB41L4B, OAT, ALOX15B, DCBLD2, TOGARAM1, ETV1, GOLGA8N, KLF6, PTPRK, DSP, MAPKAPK3, RPS6KA2, COL8A1, LRRN3, IKBKE, DOCK9, CDKN2B, PGR, EGR1, ANK3, ZNF704, SOCS2, ICAM4, TRIM35, MTCP1, SUSD4, RAVER2, CAPN2, BHLHE40, SEMA3G, ID3, FOXQ1, KCNQ3, RBCK1, SKIDA1, TGFBR2, IRAK2, SLC30A2, LPL, EVA1A, PID1, TMEM87B, ZC2HC1C, PPP1R9B, HEY2, ADH1C, GPD1L, MT1F, RERG, ZC3H12C, SELENOH, FAM234B, IDO2, AKR1C3, IGF2BP2, KMT5A, RDX, NEXN, PELI2, SOCS3, KLK10, CA4, LMO2, CYTH3, FOLR1, SLC47A1, AGR3, MIB2, TGFBR1, RILPL1, MLLT11, SLC39A11, FSTL3, BMP2, PRKCQ, CSRP2, RALGAPA1, SNX22, TDRD9, DCSTAMP, PTPRU, CSPP1, FPGS, DOCK3, THAP9, KIAA2013, CANX, CTTN, FBN3, PIK3C2A, MAPK13, FAM167A, ESD, CLIP4, ZNF581, SLC33A1, AFG3L2, CC2D2B, STAT6, IL33, UTF1, GSTK1, LRP1B, ITGA8, PGGHG, SLC22A23, MLF1, PHACTR2, MBOAT2, ADGRA3, GPR155, NGEF, IMPA2, F2RL2, CNTN5, LIPT1, PLXNC1, HSPA5, CD36, ABHD6, GALNT7, NETO2, PRSS2, TRIM46, EPHA5, ZRANB1, ADSS2, DHRS1, CBARP, RAP2A, GDF15, MMP15, DAPK2, SCN4B, KDR, EFHC2, TSPAN5, SQOR, STK32A, SCRN3, CYBRD1, STC1, MRO, TIMM21, RUNX1T1, CYP1B1, AXIN2, NKD2, FN1, FMOD, GALNT10, THBD, FBXO41, CEACAM6, WASF1, ACTN1, SH3BGR, NAIP, SLC39A14, ATP11A, MMRN1, HSPA1L, IFFO2, HLA-DQB1, PLEKHH1, ELF3, LEMD1, DLG4, FYN, ST3GAL5, ABTB3, ATP13A4, MYCT1, NUDT16, IFI44, IFT70A, PPT1, FKBP4, NCAM1, SHLD2, WARS1, ZNF217, ENTREP2, RASSF6, ZNF580, SYTL4, TENM1, UBE2A, BBLN, EBF2, TTL, TANC2, SLC14A1, SCGB2A1, SFXN2, BEX4, MACROH2A2, SLC51A, POU2F3, ZHX2, NUP62, CCN1, BTNL9, TMEM116, CYB5D1, DUSP19, MSRB2, FGFR2, PRSS23, MXRA5, KANK2, TMEM170B, MYH10, PPP1R12B, RAB27A, TBL1X, HIC2, PFKFB2, TFF3, TMEM218, BICDL2, SMARCA1, DUSP1, S100A13, HSD17B6, IL17RD, ISM2, RUNX2, TAFA2, NRP2, PLXNA3, ISCA2, GGCT, RBBP8, UHRF1, SLC26A9, FAM107A, AOC3, CTH, FAM111A, SLMAP, FXYD5, COL11A1, C8orf48, CFI, LAMB3, GATM, KCTD15, SERINC2, MRC2, TRPC6, FMO2, F2R, CACNA2D1, CAMK2N1, ELOVL6, RCN2, RPS27L, PRMT3, ACP5, USP31, SGK1, VAT1, CIAO2A, GDF10, VIPR1, HBD, STMP1, LIPG, FXYD6, PRF1, TXNL1, SPATS2L, PIH1D2, MAPK10, KITLG, ABHD17C, TMEM132C, PLXDC1, ACOT7, BCAM, MAST3, ADRB2, TSPAN2, CDK15, HMGA2, GDAP1, ZMYND11, CCDC85A, SYNGR2, MMP7, REEP3, LCN2, KLF4, TMEM117, ERG, ID4, CDH5
Column: 41419_2025_7702_MOESM3_ESM.xlsx-GSE3678-Differentially_expressed_gene_analysis

Genes (2083): GPD2, AREG, SMIM3, TCTA, HERC1, IPCEF1, COBL, TIMP4, ELF3, PPP1R13L, SRSF1, SLC35F4, SAMM50, QTRT1, UGT2B28, PLA2R1, CA4, CALCOCO2, BARD1, PKHD1L1, TRIM58, GLDC, AXIN2, SMYD4, NYX, TCIRG1, S100A5, COL1A1, LRP2, EPHA4, GPD1L, FAM3C, MAPK9, LTBP4, HIC2, EBAG9, ARK2C, SMAD9, ELAPOR1, ZFP82, RYR2, PDGFRL, RHBDF1, TIGD7, P4HA2, TNFAIP6, GNAL, SNX4, CMTM7, SNX30, FMO2, TM4SF4, MT1M, C6orf52, PAN2, TTC13, ITM2A, TUBB6, MIEF1, NMT1, KLHL2, OSBPL6, CYSRT1, KNOP1, PDE2A, KCNIP4, AVEN, UNC5CL, UBE2G2, KCNJ1, RNF183, SPINK5, SFTPB, ODAD3, GALE, SPATA9, SERPINA1, TMEM14B, VANGL1, THEMIS2, PIAS2, RCC1, IGSF1, SASH1, SH3BP2, AIMP2, TANC1, LINGO2, POFUT4, FDFT1, DRAM1, PARP14, PCIF1, TIMM21, RAG1, KIF16B, CSRNP2, MRPS10, HEBP1, FLII, B3GNT3, SETD4, TMPRSS6, CDC42EP3, POFUT1, PCLO, DTWD1, ITGAV, SLC7A5, RNF24, NOAZFP, ZNF180, SMPDL3B, PPP1R13B, BHLHE40, ARFGAP3, TPST1, SGPL1, C11orf71, THNSL1, CD274, COL27A1, PPM1N, SPECC1, MIOX, IER3, FMOD, DNAH6, TMTC3, OCIAD2, CXCL16, ZFP3, ARHGAP24, SDC3, PLXNC1, SCG5, NUDT16, NPC1, HEY2, DOCK10, FHL1, TUSC3, TFPI, FCER1G, SMIM11, AOX1, ERFE, EBPL, ESRRG, BHLHE41, CSRP2, BEX3, ZNF132, DCXR, NOL4, VAMP8, LIMCH1, ATP5F1B, AGR2, COL11A1, MPPED2, LAMB3, THRB, SIK2, SERTM1, RGS16, ZNF658, ITGAE, LAMP5, SINHCAF, MT1H, HBB, HSDL1, TAPT1, TMT1A, SMIM19, SLC66A2, HSPH1, IFT27, TGFBR3, IL17RC, SLCO4A1, SERINC2, TBC1D2, SC5D, SERPINB1, IFT88, KIAA2013, B3GALT2, H2AZ2, ALDH6A1, GIN1, KLK10, KLF5, MGAT4B, PRMT8, TRIM52, RHOBTB3, HEG1, ULBP2, TPD52L1, DHX29, CCDC85A, ANAPC16, ZNF286A, RIDA, VIT, IL1RN, PFKFB3, ARMC8, DNAJC15, FANCI, FABP4, GJB6, STMN2, OGDHL, CBX4, GPR137B, EFNA5, AMMECR1, IGSF6, NANP, STING1, TMCC3, AKR1C1, ZNF117, BNIP3, ZNF704, SMAD4, DVL1, GALNT17, HNRNPM, CRELD2, RNF144B, RAB15, ATP6V1B2, EIPR1, SDC1, FSTL3, METAP1D, GUF1, SLC35B3, CTSC, DYNLRB2, BEAN1, RAB38, RASA1, FTCDNL1, STXBP5L, CLEC5A, SCD5, RABGGTB, AP4S1, SLC7A2, RAB27A, SLC35F2, ESM1, CD177, ALOX5, MISP, GATA2, CASP12, PLEKHH1, QDPR, MYO10, COMMD6, ZBTB33, THAP9, DNTT, IYD, DNAH1, KPNA5, YIPF1, SLC39A10, FANCF, RAB11FIP4, ANKLE2, RGS17, TTC39A, SCNN1G, MKRN2, AFDN, C1orf216, B3GALNT1, ALDH9A1, TARS3, EHF, TTL, MORC3, ZNF709, TAF8, SLC35E3, DPY19L1, RERGL, LCN2, MANEAL, TENM4, CANX, GPM6B, CH25H, GPX3, SETMAR, RASGRF1, BCL2L1, ADH1B, MAMLD1, TGM2, KRT19, DUT, NAB2, WEE1, ERO1B, ITPRIP, TCIM, NUP35, RAMP3, CAMK1D, CREB3L4, HSPA12B, SLC2A4RG, GLT1D1, LGALS8, TTC39B, URI1, NDUFB2, SNTA1, DMD, PERP, ST7L, ZNF416, ZNF710, NR4A2, ZFYVE21, PRADC1, UGT8, INAFM2, SPTLC2, HFM1, GDF10, EPPK1, SLC34A2, TMEM41A, GDF15, ABHD6, ATP6V1A, RILPL1, APLN, DNAI4, PSMG4, ARHGAP20, KIAA1217, PAX8, MATCAP1, SLC25A17, ACP5, CPXM1, ENOSF1, TAL1, KRT10, TIGAR, TENM3, BDNF, CHAF1A, PARD6G, SPATA7, CAPN6, AHNAK2, ABLIM1, CD36, TNRC6B, GHR, KCTD15, RGS8, MPZL3, SRRD, CRABP1, MAP7D3, RHOU, ATMIN, PARP9, TFB2M, MSRB2, PDLIM1, MCM4, GRB14, DARS1, SEMA3F, IL33R, TBC1D24, F2R, C1GALT1C1L, ETFBKMT, DGKI, CWH43, RDH13, ADRB1, RCN2, LIPA, UQCRC2, TAS2R14, BRINP1, LRRIQ1, TRPM4, SFN, TBL1X, RBBP8, ACAN, TMEM74B, SEC23A, RYBP, BCO2, TOP6BL, ZNF507, F10, DHX32, RWDD4, BRINP3, SLC22A23, MLLT3, LRRK2, FBXO15, PLA2G7, TRMT9B, SPECC1L, NPR1, MT1E, IRS4, BMP1, MAP4K4, EMCN, LRRC75B, ESD, DHTKD1, TRO, KBTBD7, EDEM1, MSN, FAM167A, EIF2B2, ALDH1A3, TMEM184A, RMDN1, NEXMIF, UBE2W, IGF2BP2, SWSAP1, PLCH1, PCDHB15, TMEM131, FREM2, SLC38A1, ANKRD46, SDF2L1, PARP4, GPRASP1, CCND1, PPARA, ANXA1, LAMC2, NUDT4, DNAAF1, SPOCK1, HK1, MGAT4C, CPS1, GAB2, BCL2L11, QPCT, ZHX1, ABI3BP, FBXO30, PROM1, FAM216A, CDC14A, MTUS1, PTPRG, SMURF2, MFSD6, ABCA8, ERBB3, KLK7, ADIPOR2, CBL, BBOF1, CHI3L1, MMRN1, MYCT1, SERPIND1, KCNJ2, NFIA, MALSU1, POR, MALT1, KIAA1671, DOK5, KCNQ3, MGST3, YPEL4, PDK3, NEK9, PPM1L, TSHZ1, SLC17A5, GNPTAB, LPCAT2, CCND2, LYST, TMEM232, CRISPLD1, BIRC7, BATF2, CLIP4, L3MBTL4, CHIT1, PIR, SLC39A14, GDAP1, DPT, HGD, TENT5A, ESYT1, SETBP1, CDKN1A, SEMA6D, MISO1, CFAP221, SNX9, HMGA2, NGEF, CMTM8, CDCA7L, ZNF564, SPTAN1, UST, TYRO3, PHLPP2, PNP, SPR, HINT2, ICAM5, IL11RA, UNC5B, EDF1, RELN, XPNPEP3, SEMA4C, PEX12, SPOCK2, TRMT11, ACSL1, HSPA5, PIERCE2, PAM, GXYLT2, PCGF5, LSR, OCA2, GLS, USP49, PLA1A, PROS1, TNS3, CDK5RAP2, MPV17, APOC1, GLRX5, TCEAL9, AKT2, TMED4, EIF4ENIF1, SDF2, SPAG5, TCEAL3, RABIF, TLN2, CTH, GPCPD1, RAD23B, PPARGC1A, LUZP1, NECTIN4, ZNF583, TMEM139, SEC14L3, IDS, XIAP, SPX, ODAD4, ELF4, ALKBH7, POU2F3, S100A1, MTFR1, TIGD1, S100A11, C11orf65, HSD17B4, SAMD5, NRN1, B3GALT5, PRKCQ, SMIM8, CFD, CDPF1, KSR1, ETNPPL, PAK3, SPARC, NMU, TMEM220, MUC1, NPR3, NELL2, SCRN1, SNCA, SFXN4, ZNF114, LEMD1, SKIC8, AGBL2, PRDM1, ADAMTS3, PCBD2, ARHGAP18, EXOSC2, FARS2, ACVR1, UGCG, FBXO16, NT5E, PI4K2A, KRABD4, BICD1, EPHA3, RPS6KA2, BCL2, OXCT1, ATP1B3, CLU, SNED1, BASP1, ASTE1, MICAL2, UBE2QL1, MTMR1, CD300LF, ATPSCKMT, MEAF6, RAP2A, MAFB, LRIG1, ZNF782, HOGA1, PTPRE, SAMD4A, GARNL3, TMEM47, EPHA5, STX3, SLC16A4, CARS1, CDKL1, SLC2A13, UBQLN2, KCNQ5, CAMSAP1, TPST2, C19orf33, SGPP1, RXFP1, SLC25A37, DUSP4, SERPINB8, SPATA17, SYNGR2, RNF213, NR3C1, ACADSB, MYOC, ATOH8, CCDC110, FAM241A, AKR1C2, ST6GALNAC2, SUSD4, MOB3B, NDRG2, SMYD3, IFT25, NAXD, SLC25A15, CKLF, ENDOV, ARHGDIB, DNMT3B, C12orf60, MAP2, EYA2, CLYBL, CDC25B, PABPC3, COL23A1, CDH3, SIRAL2, ZBED11, LLPH, PACRG, NRIP1, ARL6IP6, XPA, COMP, ITPR1, ASGR1, KMT5A, GNAI1, PSPH, KLHL10, LDLR, RSPO4, CDH6, TGFA, GRHL3, NFYC, NICOL1, ZNF2, PXK, DEGS1, ETHE1, PRPS1, FAM13A, HSBP1, FAM91A1, SLK, SELENOM, ZDHHC23, ASXL3, MT1F, KCNA1, MON1A, ZNF569, PDE9A, ESAM, FGF11, TAPBPL, ITFG2, SLC24A3, RND3, AGPAT4, NCOA7, PRR15, ZFP62, PSD3, MANF, SDR39U1, MTMR11, PRMT9, GLT8D1, ARL13B, ATIC, IFNAR2, DGLUCY, TRIM2, SNX25, TRMT10A, HIVEP1, IMPA2, PON2, ERLIN2, GIMAP8, TMEM43, PHF19, C8orf88, EPB41L4B, PRKAR1A, FAM111A, NAPSA, RPS27L, TMC5, GIMAP6, TMEM80, INVS, POLR3D, PGM2L1, LATS2, GLMP, NUDT7, MGAT3, SYPL2, TYMS, VASN, ISG20, LRP12, MACC1, ELK1, SYTL3, BMAL1, GPBP1, CMTM3, PKNOX2, SDS, ABHD17C, TMSB10, ICAM1, CHPT1, CD83, KCTD6, FAAH2, TNS1, IQGAP1, ZNF225, CKS2, UPP1, SENP8, PABIR1, SAT1, FRMD3, AIFM2, FAM89B, KCTD10, COX20, NADK2, SPIRE1, PKIA, CEP68, FAT4, NINL, GPAT3, ITGA2, KLF15, CAPSL, BBS4, DGKH, METTL23, NRCAM, DMGDH, SYNCRIP, ATP10A, GNAO1, ZNF791, YPEL3, DPCD, TENM1, SCUBE3, CPQ, PCP4, PFKFB2, SHROOM4, MTMR4, CALR, FLT4, ADAM22, KCTD16, ABTB2, ZNF248, MAOB, ZNF331, MIPOL1, GSTM2, COQ10B, OR2H2, ANAPC13, FLNA, EPHB1, RXRG, EVA1A, CDC14B, MAPK13, PELI2, MSI2, CHST3, PBX4, S100A16, FAXC, TEAD3, AAMDC, LRATD2, DDX31, NTRK3, SHANK2, RBP7, MKNK1, GPR176, CDON, LARP6, MRPL34, ANKRD49, TMEM171, B4GALT6, PRDM16, DOCK5, TPO, ARHGEF4, GIPC1, LMO2, PRICKLE2, HMGA1, SH3BGRL3, KATNAL2, SNRNP25, ALDH7A1, FBLN7, IKZF3, ARHGAP36, AFAP1L1, TTC23L, PDGFC, NATD1, TXNL1, H4C8, PID1, NRP2, NAV2, UBXN7, EFHC2, MPC1, CAMK2D, EPM2A, PDLIM4, INTS6L, COX7A1, CDKN2B, MEX3C, MARCO, TNIK, RNF150, CORO1C, MAGI1, ART4, MIS12, TEAD4, ITIH5, EXT1, PRRG4, POP5, ABTB3, SERTAD2, CLUL1, STAM, TACSTD2, SAXO2, AVPI1, DONSON, ADGRD1, RMI2, TANK, NSUN6, MIF4GD, YAP1, PRKAA2, CDC26, KLF8, NFXL1, CUX2, RBM20, C2, WBP1L, FAM3B, SPRING1, CBY1, SPTBN1, PAQR6, MYNN, ABLIM2, GABRB3, XPR1, ANKH, ANO6, FBXL5, KHNYN, IQCH, SLTM, LCA5, TMPRSS4, PRTG, DEPTOR, SDC2, DSG2, DIRAS2, IL6, COL13A1, KLK3, PLD3, CLDN5, APOO, PKNOX1, SHLD2, ASPHD1, ITPRIPL2, TRIM25, ATP11A, RNF149, RAP1GAP, CCR1, MT2A, SMCO3, TBC1D9, SLC20A1, TUB, FMC1, VDAC3, BTBD10, ENPP1, MPZL2, TYROBP, TSGA10, MS4A7, SUGP2, PIH1D2, ZFAND2A, HHIP, CCDC68, PPARG, RYR1, NUP62CL, KCNN4, DSC2, CGNL1, TMT1B, ZSCAN21, XKRX, SLMAP, PDE11A, NICN1, CHST15, CLDN10, RPS6KA6, ISOC1, TMEM163, POLI, GALNT7, FXYD5, NOL3, MPL, ISCA1, MED13, ADHFE1, GSTM3, ARHGAP6, C1orf116, SOSTDC1, DERL1, COQ9, C15orf40, SLC30A2, GRHL1, ZNF555, STARD13, SCGB2A1, AADAT, ATP5MC1, GGCT, ETV5, C5AR1, INSR, ACSF2, ALDH2, KCNQ1, MBOAT2, ADH5, TMEM132B, EPHB3, TBC1D32, RAB23, LIPC, PARS2, PRKCA, UBE2F, ZMYND12, TBCE, TRIT1, ARHGEF37, SCARA5, GBP3, SLC7A9, SPATS2, RSBN1L, LYRM7, MSMO1, CDC42EP5, TMEM92, CTC1, KY, AGR3, TCF7L1, ALOX5AP, ACACB, FHIT, TSHR, KCP, DUSP6, ADTRP, DCBLD2, GLT8D2, GPR21, DRC2, VAPB, GPR83, MRPL32, ATP5PB, GTF3C4, HSP90B1, NCAM1, CMTM6, CYP2A13, RIMS2, PTTG1, DZIP3, NDFIP1, SLC25A51, LRRC2, NEK5, ABCB6, DCSTAMP, DNAH14, SLITRK4, CST6, PATZ1, SGMS2, ATP6V1G2, GRTP1, PDGFA, LYVE1, PRSS16, LYN, SH3RF1, TIAM1, NCOA1, EIF3L, BBOX1, TIPARP, PMEPA1, FAHD2A, B3GNT7, CELF6, CAMK2N1, PCMTD1, L3HYPDH, SSX3, COL8A2, ARL4D, EMB, FN1, HP1BP3, EML1, LTO1, ARMCX6, MKX, ZNF22, D2HGDH, IRAK2, PRPF3, SHPRH, MTURN, DENND6A, SLC15A2, PRAF2, TSLIG2, POLR3B, ECM1, IFT70A, CXCL8, ZNF217, DTX4, SPHK1, CORO6, MBD2, CDH4, CTSS, PDZK1IP1, CLDN1, EMP2, VXN, COL4A6, PLSCR4, ANKEF1, CYSLTR2, ATP2C2, NECAP1, CPNE3, LEPROTL1, FOXP2, PLAU, TNFRSF12A, NDUFS7, RAB11FIP2, SUCLG1, SLC1A1, DZANK1, NAMPT, SLC41A3, HOMER3, ADGRG2, LILRB4, FJX1, PAPSS1, MAGEH1, RARB, ZNF3, CXCL2, TSHZ3, IER5L, MELTF, STMN1, IDNK, ZFP28, RILPL2, TAF1B, SARNP, ZNF670, GABBR2, OLR1, TREM1, EPS8, B3GNT2, TNFSF15, NUDT17, LDLRAD3, CD47, AFG3L2, SDK1, COX15, MB21D2, BLNK, ABCC3, TDRD9, CCAR2, C16orf46, MORN2, MRPS31, PAIP2B, NT5C3B, SYNM, BAIAP3, TRIP4, GSTT1, ZKSCAN3, PELI1, SH3GL1, B3GAT1, CNTN3, PIP5KL1, NIPAL2, VWA5A, WNT5A, LIPG, MDK, TMC6, UCHL3, ZNF396, TNFSF13, CHCHD10, ZNF441, VSTM2L, RABAC1, CLMN, PCCA, MERTK, SUSD1, FAM20A, MT1G, PPP1R3B, CYB5D1, DICER1, PTGR3, GPRC5B, RBAK, CETP, KISS1R, DDB2, FRY, ACTN1, SEL1L3, TMEM267, SCN4B, KRT15, SLC22A31, ZNF565, IGFL2, LRRC8E, TMEM50B, ZBTB14, CTHRC1, ADK, S100A6, LIPH, CAND2, HS6ST3, SLITRK5, SCN3A, TSC22D1, RAPGEF5, LAD1, C9orf72, CBFB, SLC33A1, ESPN, ITGA3, ZMAT3, WWOX, EFR3A, PLEKHA5, DHRS7, FYN, SLC25A33, IVL, TESC, HAPLN1, SLC6A12, ADGRE2, SYBU, SLC14A1, DCUN1D3, TPRG1, RAB11FIP1, LAYN, HACL1, KRT80, DLG2, SOX3, DAPK2, CFI, GCSH, PLP2, BMPR1A, SORBS2, TBC1D4, ADAMTS9, BID, UBE2H, FLRT3, KLHDC8A, DUSP5, CENPV, KCNIP3, CFAP43, VCL, SORCS1, FLRT1, ZNF57, SPINT1, RPS19BP1, CCSAP, EGR3, OSR1, CELF4, ATP6V0E2, NOSTRIN, FBN2, CITED2, RIPK2, ATXN1L, RTN4IP1, KIT, NUDT9, GNMT, ST3GAL5, CLN5, IQGAP2, TNFRSF21, AGTR1, ARHGAP23, GATM, DORIP1, SEZ6L2, ADGRA3, NPC2, SPMIP4, FRMD5, BCDIN3D, FOXE1, CDC40, TOMM34, MYCN, DPP4, CYP1B1, PLEKHA2, TCEANC, CYBRD1, FASTKD1, EPHA2, DRC9, CNMD, ZDHHC20, PLEKHG4B, NCKAP5, TMEM178A, KPNA2, GPR84, AS3MT, TMEM87B, CSGALNACT1, GLRB, ENSA, PLLP, ZNF775, ZNF546, ATF7IP2, ARHGAP22, POLR2F, KIF7, OSBPL1A, DYNC2H1, PTGFRN, CCDC121, SLC25A20, NDUFB1, PTK2B, DIRAS3, CEP126, RASD1, SH3BGR, GIPR, HSPA12A, ACVR1B, LMO4, CDCP1, IRF5, TMOD1, SERINC5, MDM2, ID1, NDUFB7, ZFPM2, DNAH7, CYP27B1, ANO5, LMAN2L, CD24, HYAL1, ELP3, FBLN5, CITED1, FNDC4, TPPP, ATP10D, TRIM14, NUMBL, ARHGEF2, MEGF9, WNT11, VLDLR, TNFRSF10A, MCEMP1, ID4, MRC2, FRAS1, FAM220A, TET3, LIMK1, CDADC1, DSTN, NMNAT3, NIM1K, MAN2B2, CLDN8, IFTAP, H1-0, TFCP2L1, CPAP, BMP7, MPPE1, TSPAN13, GLIS3, MYEF2, PRICKLE1, RNF180, UBE2B, CKB, TUSC1, CYP2S1, INTS10, SALL2, CLCNKB, FBXL3, ING3, LRFN5, WDR26, IP6K3, SSBP3, FXYD6, ODAM, CHD1, THSD4, INHBA, NOD1, TMEM170B, CCDC51, AIF1L, RDH10, MIB2, RPS6KA5, CSTB, PEG3, TNFRSF11B, LDHD, EDIL3, ECSCR, PACSIN2, GRAMD2A, GSTK1, CCL21, LIMK2, TFF3, HIF1A, SLC4A4, PLAUR, CD44, HIP1, PGBD5, CNOT8, SBF1, TBX22, GSTM5, CCNH, PTPRK, LY6E, SELENBP1, HSDL2, TMEM117, SLC26A7, KDELR3, WDR72, ZCCHC12, NUDT1, SLC2A3, CEACAM6, IKZF2, CDHR3, DIO2, TRIM22, CHST2, DNAAF4, PEAR1, TM2D2, IVNS1ABP, SULT1A1, SERTAD4, RADX, IPO7, SSH1, RIMS3, STEAP3, H1-3, INTS6, SLC27A6, AQP4, CCDC146, PHLDA2, IL17RD, GABPB2, PRPSAP1, TSPAN5, NECTIN3, FZD5, ADGRL2, STOX2, SLC25A12, YJU2B, UTP23, PPIL1, ME3, PCDH7, TPP1, SGMS1, DIO1, DDX25, ZNF438, RCBTB2, DOCK9, SLC16A5, MRS2, CCDC126, ARPC5L, BLACAT1, MTNAP1, C1QB, IKBKB, CLIP3, SEMA3D, REST, BCL11A, RXRA, ACOT7, ZNF235, ELMO1, SPRY4, ZNF789, F2RL1, STRA6, PHYH, ACTRT3, SLC67A2, SHC3, NUPR1, RDH11, GPC3, BMERB1, GPM6A, RPL36A, DEPDC1B, GJB3, LRP4, TCFL5, SPRY1, DNMT1, S100A2, CYBC1, SCD, PRDM11, HDAC11, ATAD2, NDUFAF4, CRYAB, MAPDA, SOBP, ANGPTL1, OXSM, THRSP, DPY19L2, NOC3L, NEK11, TRIM66, DRAXIN, GOLT1A, ALS2CL, ENDOD1, NFATC3, PAPLN, SLC17A9, SLC1A5, PCSK1N, BEX1, FCGBP, HMBOX1, FAM234B, GSTM4, HLF, PMAIP1, SACK1B, FPR1, AMIGO2, CD276, MAN1C1, TMEM255A, MDH1B, PRSS23, RANBP9, C2CD2, RIC8B, SORD, ZNF280B, DHDH, CCDC9B, RNF144A, IL1RAP, PGAP4, PRIMA1, SNX24, GNG5, TMCO1, MARVELD2, LIN7A, SH2D4A, PLAG1, TTYH2, CTSH, LY6G6C, ZNF236, BHMT2, MXRA8, ADD3, TGFBR1, SYNE1, OTOS, LRRC7, SMYD2, PRAG1, BMP8A, UBR2, SCEL, MCFD2, ZNF844, SMIM10, ECE1, SULT1A2, MTM1, RAP1GAP2, VPS53, FAM24B, INPP4A, HES6, ARMCX1, MSR1, ID3, SPATA2, SYTL1, ARHGAP42, INHBB, NIPSNAP2, ADGRV1, ANKS1B, PTPN4, CLDN16, MALL, ICAM4, PLXDC1, LIPT1, FGF1, CEMIP2, TRAPPC6A, MFAP2, PHYHIP, REL, ADAP1, IL13RA1, ACVRL1, ZNF581, POSTN, COL8A1, CFB, DNAJA1, LPAR5, CD109, TK1, MRPL14, GPAM, KDM4B, CXCL3, CSGALNACT2, TMEM116, EFEMP1, RIMKLB, NRARP, QSOX1, CACNA2D1, ZNF594, PEX11A, RIOX2, TRIM61, CECR2, CPNE4, ZFP36L2, GNB3, LRP1B, THBS1, SPIRE2, H2AC25, FAS, NMNAT1, TACC2, LIFR, ALDH1A1, VDR, ERP27, SSU72, WFS1, GEMIN8, ADH1C, SAP30L, TIMP1, SEC62, KDM5B, DUSP2, DNASE1L3, C8orf48, DNPH1, ACADM, ABR, MT1HL1, AASDH, AR, ADAMTS5, MAP3K1, CFAP68, SLC6A6, AVPR1A, ZNF627, FMO1, DDX60, ITGB8, MXRA5, PWWP3B, CD55, PRKX, DPP6, ZNF346, COXFA4L3, CHRDL1, HPN, DRC8, C6orf89, ZHX3, TXNIP, RTN3, ZNF14, PLAC9, BCAT1, ZFP36L1, GOLGA8N, HKDC1, LRRN3, DYNLL2, FAM43A, JPT2, NTHL1, GSTT2, PTGS2, CUL7, CHPF2, MAMDC2, SOX5, ELAC1, PRMT3, STK32A, PTGIR, MVP, KCNAB1, REEP3, HS6ST2, METTL3, ZNF536, SLC25A45, ADIRF, MATN2, PKDCC, SFXN3, B4GALT5, TMEM79, DCUN1D4, GNA14, TDRD6, ETV4, SESN3, KCNK1, HRH1, ZMAT4, GCAT, PRUNE1, PDE5A, RANBP10, SFTA2, ARHGEF28, SUCLA2, SYTL5, SUCNR1, FDX1, LGALS3, MBOAT7, GRB7, NUP93, AP1S3, SKIL, TIAM2, EYA3, WASF3, GABRB2, TM7SF3, ZNF420, BTG3, EPOP, ASCC3, ZNRF2, HS2ST1, LMO3, MOK, SDC4, ATP7B, KIZ, NFKBIZ, TPK1, ENC1, GLUL, SIPA1L2, SDHD, CDH16, STMP1, ASB8, JAG2, NETO2, SLCO4C1, FRAT2, OAT, CFAP299, ZNF862, DUSP19, ENTPD1, ZBTB16, FZD4, HEMK1, FHDC1, LRRCC1, PPP1R2, CRABP2, SPATS2L, SYNDIG1, CDK7, SLC43A3, ANK3, SPC24, GRK5, RUBCN, SGSM3, SOD3, DOCK11, PIGN, N4BP2, SLC26A4, SPP1, SNX31, ETV1, ZNF343, MAGT1, MRO, TMSB4X, MYH10, KHDRBS2, TNNI3K, DOK4, ZNF571, SUSD6, CRLF1, IRS1, LPIN2, TPMT, CYP39A1, SLC22A4, DNAI7, CFAP96, TGIF1, LRP2BP, ZNF652, SUSD5, COMMD8, MBIP, AUTS2, FOXQ1, APOE, SOX4, CSPP1, CRYBG3, BAALC, ZBTB2, DHODH, FTH1, RIN3, SPATA4, PRR15L, SEPHS1, ALOX15B, HES4, RUNX1T1, LCMT1, CHAF1B, CNIH3, TAGLN2, VASP, AHR, MICALL2, RASSF9, FAM50B, AAK1, PARP8, ALDH3B1, SCN3B, MACROH2A1, ARMCX3, TNFRSF10B, NOLC1, CEBPG, SIRT4, SLC27A2, HSD17B3, ANO1, NIBAN2, TLE4, IGFBPL1, PAPSS2, EMILIN2, SYNGR3, LGMN, SMIM29, RNASE4, CORO2A, AKAP1, MCF2, NPDC1, MYO1D, DDX52, NENF, MACROD2, FGFBP3, CBR3, IER5, RUNX2, ADO, MREG, CHST1, ZNF547, PELO, AHCYL2, NUDT6, TSPAN33, TMEM230, PPL, MT1X, ERN1, PDE10A, SLC12A2, UCP2, ATP8B4, PGM5, EML6, LASP1, PPP2R2B, CCDC134, NDUFA12, STMN3, RAPGEF2, GRIN2C, PCSK2, LONRF2, GPER1, DDOST, MAP3K4, PYROXD2, ZNF829, ASPA, MYLK4, RDX, PRKACB, PRDX1, MET, MYO6, SAMD8, MAGI2, TRIM47, EMP3, CHDH, TLR2, C10orf143, ZNF823, NUDT11, LIF, ENTREP2, CRB3, CHODL, COMMD7, TLE1, HCN4, C6, GOLGA7B, AKIRIN2, HDAC4, CYP26B1, WSCD2, BBLN, STK25, MYL12B, HSD17B10, SWAP70, KLHL8, BRAP, GUCY1B1, LRATD1, CYTH3, SLC25A29, IGSF10, LRRC4C, MTRF1L, MRPS11, SLC16A2, FUT8, SMN1, CYP7B1, ERBB4, CMC4, MCTP2, SNTB2, TFAP2C, DOK7, ZNF302, CCL20, ZNF559
Column: 41419_2025_7702_MOESM3_ESM.xlsx-GSE29265-Differentially_expressed_gene_analysis

Genes (58): FN1, GDF15, KCNJ2, CLDN10, AHNAK2, KRT19, SORBS2, TIAM1, ALDH1A3, P4HA2, LGALS3, CAMK2N1, ABCC3, NRCAM, SLC27A6, CFI, QPCT, TGFA, DPP4, PROS1, LRRC2, CDH16, DUSP5, KCNN4, SCEL, TFCP2L1, LRP4, ELMO1, CSGALNACT1, DGKI, WASF3, CHI3L1, ZMAT4, LAMB3, DEPTOR, GALNT7, SERPINA1, PDE5A, TMPRSS4, LRP1B, COL13A1, CDH3, DCSTAMP, TENM1, HMGA2, HEY2, MATN2, RYR2, DTX4, PLAG1, CUX2, DLG2, GNA14, PLXNC1, SLC34A2, ARHGAP24, MPPED2, PSD3
Column: 41419_2025_7702_MOESM3_ESM.xlsx-shared_DEGs-MET

Paper: PMC12084645
